Gene lists read by software from the paper's tables and supplementary files (Rummagene). Names were converted to human gene symbols, whatever the organism studied; row order is not kept.

Genes (43): AKT1 AKT2 AKT3 AR ATM ATR BARD1 BRAF BRCA1 BRCA2 BRIP1 CCND1 CDK12 CDK6 CDKN2A CHEK1 CHEK2 ERCC2 FANCL MAP2K1 MAP2K2 MAP2K4 MAP3K1 MLH1 MSH2 MSH6 NBN PALB2 PIK3CA PIK3CB PIK3R1 PMS2 POLE PPP2R2A PTEN RAD51B RAD51C RAD51D RAD54L RAF1 RB1 SPOP TP53
Column: 41416_2025_3243_MOESM1_ESM.docx-0-Altered_gene

Paper: PMC12820098
